Paper: PMC9399750
Source: Rummagene, which extracts columns of genes from supplementary tables. Genes are given as human symbols even where the study used another organism, and not in the table's order.

Column: fvets-09-931402.nxml--Unnamed_0
Caption: because they are present in the mammalian ovary. As shown in Figure 1 and **Table 1**  The identification of various neurotrophic factors and their receptors in the porcine ovaryNGFTrkAp75NTRBDNFNT-4TrkBGDNFRETGFR-α1
Genes (5): BDNF, GDNF, NGF, NTF4, RET
